Paper: PMC4316657
Source: Rummagene, which extracts columns of genes from supplementary tables. Genes are given as human symbols even where the study used another organism, and not in the table's order.

Column: 12967_2014_Article_378.nxml--Unnamed_0; 12967_2014_378_MOESM1_ESM.xls-Arkusz1-Proteins
Caption: HAP fraction contained seven targeted proteins and 15 non-targeted proteins (Figure 1B; Additional file **2**)  Comparison between abundance of proteins differentially expressed between HV and CKD/CVD groupsProteinalpha-1 m IHP sumFGG sumBalpha-1 m IIAPOA4APOA1APOBITIH4TTRA2MCFBCalpha-1 mHPFGG
Genes (9): FGG, APOA1, CFB, TTR, ITIH4, APOB, APOA4, HP, A2M
